Source: Rummagene, which extracts columns of genes from supplementary tables. Genes are given as human symbols even where the study used another organism, and not in the table's order.

Genes (208): A1BG, A2M, ACLY, ACTB, ACTN1, ADSL, AGT, AHSG, ALB, ALDOA, ALDOB, AMBP, ANPEP, APOA1, APOA2, APOA4, APOB, APOC1, APOC2, APOC3, APOC4, APOD, APOE, APOH, APOL1, APOL3, ATP2A3, AZGP1, B4GAT1, C1QB, C1QC, C1R, C1S, C2, C3, C4A, C4B, C4B_2, C5, C6, C7, C8A, C8B, C8G, C9, CA1, CA2, CAP1, CAT, CAVIN2, CCT3, CD14, CDH13, CDH5, CFB, CFH, CIMAP1C, CLIC1, CLU, CNDP1, COMP, CORO1C, CP, CPB2, CPN1, CPN2, CRP, CRTAC1, CSRP1, ECM1, ENO1, ENPP2, F10, F11, F13A1, F2, F5, F9, FBF1, FCN2, FCN3, FERMT3, FETUB, FGA, FGB, FGG, FLNA, FN1, FNTA, GAPDH, GC, GP1BA, GPLD1, GPX3, GSN, GSTO1, H1-3, H2AX, HABP2, HBA1, HBA2, HBB, HBD, HEG1, HGFAC, HKDC1, HP, HPR, HPX, HSP90B1, HSPA8, ICOSLG, IGFALS, IGFBP3, IGFBP5, ITGA2B, ITGB3, ITIH1, ITIH2, ITIH3, ITIH4, KLKB1, KNG1, KRT1, KRT10, KRT2, KRT5, KRT9, LARP4, LCAT, LCP1, LDHB, LGALS3BP, LIMS1, LPA, LRG1, LUM, MAN1A1, MASP1, MASP2, MBL2, MMRN1, MYH9, MYL12B, MYL6, NID1, NIPBL, OGN, PDIA3, PDLIM1, PFN1, PGK1, PGLYRP2, PKM, PLG, PNP, PON1, PPIA, PRDX1, PRDX2, PRG4, PROC, PROS1, PZP, ROR1, RPS23, S100A4, SAA1, SAA2, SAA4, SELENOP, SERPINA1, SERPINA10, SERPINA11, SERPINA3, SERPINA4, SERPINA5, SERPINA6, SERPINA7, SERPINC1, SERPIND1, SERPINF1, SERPINF2, SERPING1, SHBG, SLC4A1, SOD3, SPTB, STK32C, STOM, TAGLN2, TF, THBS1, TKT, TLN1, TPI1, TPM3, TTR, TUBA1B, TUBB, UBA1, UBAP2, VASN, VCL, VTN, VWF, WDR1, ZYX
Column: DataSheet1.csv--Unnamed_0
Caption: Click here for additional data file

Paper: PMC8764265
